Gene lists read by software from the paper's tables and supplementary files (Rummagene). Names were converted to human gene symbols, whatever the organism studied; row order is not kept.

Genes (292): A4GALT, ABO, AGA, ALG1, ALG10, ALG10B, ALG12, ALG13, ALG14, ALG2, ALG3, ALG5, ALG6, ALG8, ALG9, B3GALNT1, B3GALNT2, B3GALT2, B3GALT4, B3GALT6, B3GAT1, B3GAT3, B3GNT2, B3GNT3, B3GNT4, B3GNT5, B3GNT6, B3GNT7, B3GNT8, B3GNT9, B4GALNT1, B4GALNT2, B4GALNT3, B4GALNT4, B4GALT1, B4GALT2, B4GALT3, B4GALT4, B4GALT5, B4GALT6, B4GALT7, C1GALT1, C1GALT1C1, CHPF, CHPF2, CHST1, CHST10, CHST11, CHST12, CHST14, CHST15, CHST2, CHST3, CHST4, CHST6, CHST7, CHST9, CHSY1, CHSY3, CMAS, CSGALNACT1, CSGALNACT2, DAD1, DDOST, DPAGT1, DPM1, DPM2, DPM3, DPY19L1, DPY19L2, DPY19L3, DPY19L4, DSE, DSEL, ENGASE, EXT1, EXT2, EXTL2, EXTL3, FCSK, FKRP, FKTN, FPGT, FUCA1, FUCA2, FUT1, FUT2, FUT3, FUT4, FUT6, FUT7, FUT8, FUT9, GAL3ST1, GAL3ST4, GALC, GALE, GALK1, GALK2, GALNS, GALNT1, GALNT10, GALNT11, GALNT12, GALNT13, GALNT14, GALNT17, GALNT2, GALNT3, GALNT4, GALNT5, GALNT6, GALNT7, GALT, GANAB, GBA1, GBA2, GBGT1, GCNT1, GCNT2, GCNT3, GCNT4, GFUS, GLA, GLB1, GLCE, GM2A, GMDS, GMPPA, GMPPB, GNB1, GNE, GNPDA1, GNPNAT1, GNS, GPI, GUSB, GXYLT1, GXYLT2, HAS1, HAS2, HAS3, HEXA, HEXB, HGSNAT, HK1, HK2, HK3, HPSE, HS2ST1, HS3ST1, HS3ST2, HS3ST3A1, HS3ST5, HS3ST6, HS6ST1, HS6ST2, HYAL1, HYAL2, HYAL3, IDS, IDUA, KHK, LFNG, LGALS1, LGALS2, LGALS3, LGALS3BP, LGALS4, LGALS7, LGALS7B, LGALS8, LGALS9, LGALS9C, MAN1A1, MAN1A2, MAN1B1, MAN1C1, MAN2A1, MAN2A2, MAN2B1, MAN2B2, MAN2C1, MANBA, MFNG, MGAT1, MGAT2, MGAT3, MGAT4A, MGAT4B, MGAT5, MGAT5B, MOGS, MPI, MUC1, MUC13, MUC15, MUC16, MUC20, MUC21, MUC4, MUC5B, MUC6, NAGK, NAGLU, NANP, NANS, NDST1, NDST2, NEU1, NEU3, NPL, OGA, OGT, OVGP1, PGM1, PIGA, PIGB, PIGC, PIGH, PIGM, PIGP, PIGQ, PIGV, PIGZ, PMM1, PMM2, POFUT1, POFUT2, POFUT3, POFUT4, POMGNT1, POMT1, POMT2, PSAP, QTGAL, RACK1, RENBP, RFNG, RFT1, RPN1, RPN2, SGSH, SLC33A1, SLC35A1, SLC35A2, SLC35A3, SLC35B1, SLC35B2, SLC35B3, SLC35C1, SLC35D1, SLC35D2, ST3GAL1, ST3GAL2, ST3GAL3, ST3GAL4, ST3GAL5, ST3GAL6, ST6GAL1, ST6GAL2, ST6GALNAC1, ST6GALNAC2, ST6GALNAC3, ST6GALNAC4, ST6GALNAC5, ST6GALNAC6, ST8SIA1, ST8SIA2, ST8SIA4, STS, STT3A, STT3B, SULF1, SULF2, TMTC1, TMTC2, TMTC3, TMTC4, TPST1, TPST2, TUSC3, UAP1, UGCG, UGDH, UGP2, UGT1A1, UGT8, UST, UXS1, XYLT1, XYLT2
Column: DataSheet2.csv--Unnamed_0; DataSheet3.csv--Unnamed_0

Genes (288): A4GALT, ABO, AGA, ALG1, ALG10, ALG10B, ALG12, ALG13, ALG14, ALG2, ALG3, ALG5, ALG6, ALG8, ALG9, B3GALNT1, B3GALNT2, B3GALT2, B3GALT4, B3GALT6, B3GAT1, B3GAT3, B3GNT2, B3GNT3, B3GNT4, B3GNT5, B3GNT6, B3GNT7, B3GNT8, B3GNT9, B4GALNT1, B4GALNT2, B4GALNT3, B4GALNT4, B4GALT1, B4GALT2, B4GALT3, B4GALT4, B4GALT5, B4GALT6, B4GALT7, C1GALT1, C1GALT1C1, CHPF, CHPF2, CHST1, CHST10, CHST11, CHST12, CHST14, CHST15, CHST2, CHST3, CHST4, CHST6, CHST7, CHST9, CHSY1, CHSY3, CMAS, CSGALNACT1, CSGALNACT2, DAD1, DDOST, DPAGT1, DPM1, DPM2, DPM3, DPY19L1, DPY19L2, DPY19L3, DPY19L4, DSE, DSEL, ENGASE, EXT1, EXT2, EXTL2, EXTL3, FCSK, FKRP, FKTN, FPGT, FUCA1, FUCA2, FUT1, FUT2, FUT3, FUT4, FUT6, FUT7, FUT8, GAL3ST1, GAL3ST4, GALC, GALE, GALK1, GALK2, GALNS, GALNT1, GALNT10, GALNT11, GALNT12, GALNT13, GALNT14, GALNT17, GALNT2, GALNT3, GALNT4, GALNT5, GALNT6, GALNT7, GALT, GANAB, GBA1, GBA2, GBGT1, GCNT1, GCNT2, GCNT3, GCNT4, GFUS, GLA, GLB1, GLCE, GM2A, GMDS, GMPPA, GMPPB, GNB1, GNE, GNPDA1, GNPNAT1, GNS, GPI, GUSB, GXYLT1, GXYLT2, HAS2, HAS3, HEXA, HEXB, HGSNAT, HK1, HK2, HK3, HPSE, HS2ST1, HS3ST1, HS3ST2, HS3ST3A1, HS3ST5, HS3ST6, HS6ST1, HS6ST2, HYAL1, HYAL2, HYAL3, IDS, IDUA, KHK, LFNG, LGALS1, LGALS2, LGALS3, LGALS3BP, LGALS4, LGALS7, LGALS7B, LGALS8, LGALS9, LGALS9C, MAN1A1, MAN1A2, MAN1B1, MAN1C1, MAN2A1, MAN2A2, MAN2B1, MAN2B2, MAN2C1, MANBA, MFNG, MGAT1, MGAT2, MGAT3, MGAT4A, MGAT4B, MGAT5, MGAT5B, MOGS, MPI, MUC1, MUC13, MUC15, MUC16, MUC20, MUC21, MUC4, MUC5B, NAGK, NAGLU, NANP, NANS, NDST1, NDST2, NEU1, NEU3, NPL, OGA, OGT, OVGP1, PGM1, PIGA, PIGB, PIGC, PIGH, PIGM, PIGP, PIGQ, PIGV, PIGZ, PMM1, PMM2, POFUT1, POFUT2, POFUT3, POFUT4, POMGNT1, POMT1, POMT2, PSAP, QTGAL, RACK1, RENBP, RFNG, RFT1, RPN1, RPN2, SGSH, SLC33A1, SLC35A1, SLC35A2, SLC35A3, SLC35B1, SLC35B2, SLC35B3, SLC35C1, SLC35D1, SLC35D2, ST3GAL1, ST3GAL2, ST3GAL3, ST3GAL4, ST3GAL5, ST3GAL6, ST6GAL1, ST6GAL2, ST6GALNAC1, ST6GALNAC2, ST6GALNAC3, ST6GALNAC4, ST6GALNAC5, ST6GALNAC6, ST8SIA1, ST8SIA4, STS, STT3A, STT3B, SULF1, SULF2, TMTC1, TMTC2, TMTC3, TMTC4, TPST1, TPST2, TUSC3, UAP1, UGCG, UGDH, UGP2, UGT1A1, UGT8, UST, UXS1, XYLT1, XYLT2
Column: DataSheet4.csv--Unnamed_0

Paper: PMC12290921
